Source: Rummagene, which extracts columns of genes from supplementary tables. Genes are given as human symbols even where the study used another organism, and not in the table's order.

Genes (88): ADAR AKT3 APAF1 BID BIRC2 C5 CAPN1 CASP10 CASP3 CASP7 CBL CCL19 CCL20 CCL4 CCL5 CD40 CD47 CD58 CD59 CD74 CD93 CFLAR CIITA CISH CSF3 CXCL8 CXCR4 DHX58 EIF2AK2 FADD FAS FOS HSP90AA1 HSPA2 HSPA8 IFIH1 IFITM5 IFNGR1 IGSF3 IKBKE IL15 IL1A IL1R1 IL22 IL22RA2 IL3RA IL4 IL6 IL7R IRAK2 IRF2 IRF7 ITGA2 ITGA4 JAK2 JUN LIFR MAP2K3 MAP3K8 MED8 MX1 NFKB1 OASL PER2 PIM1 PML POLR2A RIGI RIPK1 RIPK2 SOCS1 SOCS3 SOS2 SRSF4 STAT1 STAT2 STAT6 TAP2 TLR1 TLR2 TMPRSS2 TNFSF13 TPO TRIM25 TRIM47 TRIM65 USP18 USP25
Column: Table_1.DOCX-0-Gene_name
Caption: Click here for additional data file

Paper: PMC5572330
